Gene lists read by software from the paper's tables and supplementary files (Rummagene). Names were converted to human gene symbols, whatever the organism studied; row order is not kept.

Genes (6): IL6, CCL20, IL1B, IL22, IL17A, IL10
Column: nihms-2039739.nxml-Table_1-Cytokines

Paper: PMC11674000
